Paper: PMC7791791
Gene lists read by software from the paper's tables and supplementary files (Rummagene). Names were converted to human gene symbols, whatever the organism studied; row order is not kept.

Column: 12917_2020_Article_2695.nxml--Farm_ID
Caption: Using the above formula, the estimated sample size was **3**  Location, number and description of chickens and birdsF1F2F3F4F5F6F7F8F9F10F11F12F13F14F15F16F17F18F19Total
Genes (11): ATP5PF, F10, F11, F12, F2, F3, F5, F7, F8, F9, MAMLD1
